Gene lists read by software from the paper's tables and supplementary files (Rummagene). Names were converted to human gene symbols, whatever the organism studied; row order is not kept.

Genes (10): RIMKLB, TH, ACMSD, PSMA8, AZIN2, DUOX1, PSMB2, HDC, ASPG, MTAP
Column: Table2.xls-Table_S2_cox-Cox_regression_analysis
Caption: Click here for additional data file

Paper: PMC9399353
